Paper: PMC7031937
Gene lists read by software from the paper's tables and supplementary files (Rummagene). Names were converted to human gene symbols, whatever the organism studied; row order is not kept.

Column: 13148_2020_Article_824.nxml--Gene_ID
Caption: directly compared with infantile demographic and body composition markers for potential phenotypic association (Table **4**)  Correlation analysis with EWAS identified probes and infantile demographicCCDC110KALRNPAG1GNRH1SLC2A9CSRP2BPHIVEP1RALGDSDHX37SCNN1D
Genes (9): KALRN, HIVEP1, SCNN1D, RALGDS, DHX37, PAG1, CCDC110, SLC2A9, GNRH1
